Paper: PMC12074528
Gene lists read by software from the paper's tables and supplementary files (Rummagene). Names were converted to human gene symbols, whatever the organism studied; row order is not kept.

Column: pone.0323732.s001.docx-0-Gene; pone.0323732.s001.docx-1-Sample_Gene
Genes (7): CTLA4, IL10, IL6, NOS2, NR4A3, PRF1, VEGFA
